Paper: PMC8626999
Gene lists read by software from the paper's tables and supplementary files (Rummagene). Names were converted to human gene symbols, whatever the organism studied; row order is not kept.

Column: 40168_2021_1181_MOESM3_ESM.xlsx-Supplementary_Table_2-Unnamed_16
Caption: been deposited in ArrayExpress under accession number E-MTAB-6662. Normalised data are available (Supplementary Table **1**)  Additional file 2: Supplementary Table 1-12
Genes (38): ARL6IP5, ATP5MG, C5orf22, CCIN, CHMP5, COXFA4, ERGIC2, FAM133B, FOXC1, FUNDC1, GON7, HS1BP3, ITGB3BP, KYAT3, LIN9, LY96, MCTS1, MICU2, MTMR6, NDUFB9, NOP58, NUP54, ORC3, PFDN5, PRKCQ, RAB15, RPL9, RSL24D1, RUNDC3B, SDHD, SEC16B, SH3BP5, SLC15A1, SNX4, TDRD7, TEX30, TMEM126B, UQCRHL

Column: 40168_2021_1181_MOESM3_ESM.xlsx-Supplementary_Table_2-Unnamed_21
Caption: been deposited in ArrayExpress under accession number E-MTAB-6662. Normalised data are available (Supplementary Table **1**)  Additional file 2: Supplementary Table 1-12
Genes (8): CCDC146, DCAF8L2, DMWD, MYH3, PARP14, SHROOM1, SNX1, STX16

Column: 40168_2021_1181_MOESM3_ESM.xlsx-Supplementary_Table_3-Unnamed_18
Caption: been deposited in ArrayExpress under accession number E-MTAB-6662. Normalised data are available (Supplementary Table **1**)  Additional file 2: Supplementary Table 1-12
Genes (335): ABCC4, ABCE1, ACADM, ACAP2, ACTR6, ACVR1, AGA, AHCYL2, ALDH1A1, ALG5, ALG6, ANKRD50, ANXA1, AOPEP, ARGLU1, ARHGAP18, ARL13B, ARL6IP5, ARMC1, ARV1, ASNSD1, ATAD1, ATMIN, ATOSA, ATP1B3, ATP6V1G1, BET1, BNC2, BROX, BTBD10, BUB1, C10orf88, C5orf22, CACNG3, CAND1, CAPG, CCDC90B, CCL20, CCNB1, CDC50A, CDC5L, CDC7, CDCA3, CDH2, CDK1, CEBPZ, CENPK, CENPW, CEP55, CGRRF1, CHD1, CHMP5, CNIH1, CNOT8, COL5A2, COMMD10, COPS4, CORO1C, COXFA4, CPD, CPNE3, CRBN, CRPPA, CYP51A1, DEFB116, DENND4C, DENR, DHX36, DNER, DPM1, DR1, DYNLT3, EDIL3, EFNB2, EHBP1, EIF1B, EIF5B, ELL2, ELOVL5, ERGIC2, EXOSC9, F2RL1, FAM114A2, FAM120A, FAM76B, FANCB, FANCI, FBXO28, FH, FOXC1, FRG1, FZD6, G3BP2, GCA, GET1, GFM1, GID4, GLOD4, GOLT1B, GON7, GPR6, GTF2E1, HADHB, HAT1, HDGFL3, HIF1A, HLA-G, HMMR, HNRNPLL, HPF1, HSPA4, IBTK, IDE, IER3IP1, IFT74, IGDCC4, IGF2BP3, IMPA1, INTS8, IQCF1, ISOC1, ITCH, ITGB3BP, JPT1, KDM3A, KDM6B, KHDRBS1, KIF11, KIFBP, KPNA1, KPNA3, KTN1, KYAT3, LAMP2, LARP7, LCLAT1, LDHB, LEPROTL1, LIN9, LMO2, LNX2, LRIG1, LRRC58, LTN1, LY96, MAP10, MAP1LC3B, MARCHF7, MBIP, MCTS1, ME2, MFAP1, MFSD1, MICU2, MINDY3, MIX23, MMADHC, MNAT1, MNS1, MRPL15, MRPL50, MRPS30, MTDH, MTMR12, MTMR6, MTX2, MYO1B, NACA, NDUFAB1, NDUFAF6, NETO2, NIFK, NMD3, NME7, NOC3L, NOL7, NOP58, NRAS, NT5E, NUDCD1, NUP54, OSTC, OTUD6B, PABIR2, PAPOLA, PARN, PARPBP, PBDC1, PBK, PBXIP1, PCMT1, PCTP, PDGFC, PDZD8, PFDN5, PGRMC2, PHIP, PIGB, PIGH, PIK3C3, PIK3CB, PJA2, PLS1, PMAIP1, PNMA2, POGLUT3, POU6F2, PPCDC, PPCS, PPM1D, PPP1CC, PPP6C, PREPL, PRKAB2, PRKAR1A, PRKRA, PRRC1, PSMA2, PSMG1, PTBP3, PTGES3, PYGL, RAB15, RAB8B, RAP1B, RAP2A, RBM45, RBMX2, RBX1, REC114, RELCH, RFC4, RFESD, RHOA, RHOB, RIN2, RND3, RNF20, RPA3, RPIA, RPL23, RPN2, RPS17, RPS23, RPUSD4, RRP15, RSL24D1, RTCA, RUNDC3B, RYK, S100G, SAR1B, SAV1, SCOC, SDHD, SEC16B, SEC61B, SELENOF, SEPHS1, SESN1, SGTB, SH3D19, SLC25A43, SLC35B3, SLC35F2, SLC38A9, SLC66A3, SLC9B2, SLK, SMIM30, SMIM8, SMNDC1, SNRNP27, SNRNP48, SNX2, SNX4, SPATA18, SPRY2, STAG1, STRAP, STX11, STX7, SUCLG2, SYNCRIP, TAF7, TAOK1, TAPT1, TARS1, TBC1D15, TBC1D9, TBCC, TEKTL1, TEX30, TFRC, TM9SF2, TMBIM4, TMED7, TMEM144, TMEM14B, TMX3, TRIP12, TRMT10C, TSLIG3A, TSPAN6, TTK, TXNDC17, TXNDC9, UBA6, UBE2N, UBE4B, UBQLN2, UEVLD, UQCRHL, VAMP7, VBP1, VCF1, VRK1, WAC, WARS2, WDSUB1, WWC2, YAE1, YAP1, ZMIZ1, ZMYM4, ZNF12, ZNF184, ZNF22, ZNF250, ZNF410, ZNF415, ZNF543, ZNF697, ZSWIM6, ZXDB

Column: 40168_2021_1181_MOESM3_ESM.xlsx-Supplementary_Table_3-Unnamed_23
Caption: been deposited in ArrayExpress under accession number E-MTAB-6662. Normalised data are available (Supplementary Table **1**)  Additional file 2: Supplementary Table 1-12
Genes (91): ABL2, ACTL10, ALDH16A1, AP3D1, B4GALT3, BCL3, C1QTNF9, CAPN14, CAPZB, CD4, CDK2AP2, CENPO, CFAP20, CHKA, CLEC3B, CLN6, CRK, CRTC1, DDRGK1, DHRS13, DNLZ, EEF2, EHBP1L1, FAM156A, FBLIM1, FDXR, FGF18, FLNA, GINS4, GLT6D1, GNPTG, GSDMD, HDAC7, HEATR3, HIRIP3, HNRNPA3, HYAL2, IER3, IL17RA, INPP5D, LTBR, METRN, MSRB1, NAPA, NBPF10, NEIL1, NIBAN2, NOMO3, NPIPB13, OR1N2, OR4A5, PDXDC1, PES1, PGAM5, PIH1D1, PLEKHO1, PROX1, PTPRH, PYCR2, RAB35, RAD54L2, RBM38, RETREG3, RUSC1, SF3B3, SGSM3, SHROOM1, SHROOM2, SIRT3, SLC17A9, SLC25A6, STARD3, STOM, SYMPK, TBCD, TCEAL9, THPO, THRAP3, TICAM1, TMEM63B, TMUB1, TNIP1, TNS2, TOR4A, TSPAN15, UBALD1, UBTD1, ZER1, ZFHX3, ZNF394, ZSCAN30

Column: 40168_2021_1181_MOESM3_ESM.xlsx-Supplementary_Table_5-Unnamed_4
Caption: been deposited in ArrayExpress under accession number E-MTAB-6662. Normalised data are available (Supplementary Table **1**)  Additional file 2: Supplementary Table 1-12
Genes (32): ARL6IP5, ATP5MG, CCIN, CHMP5, COXFA4, ERGIC2, FOXC1, FUNDC1, HS1BP3, ITGB3BP, KYAT3, LIN9, LY96, MCTS1, MICU2, MTMR6, NDUFB9, NOP58, NUP54, ORC3, PFDN5, PRKCQ, RAB15, RPL9, RSL24D1, SEC16B, SH3BP5, SLC15A1, SNX4, TDRD7, TEX30, UQCRHL

Column: 40168_2021_1181_MOESM3_ESM.xlsx-Supplementary_Table_6-Unnamed_4
Caption: been deposited in ArrayExpress under accession number E-MTAB-6662. Normalised data are available (Supplementary Table **1**)  Additional file 2: Supplementary Table 1-12
Genes (6): DMWD, MYH3, PARP14, SHROOM1, SNX1, STX16

Column: 40168_2021_1181_MOESM3_ESM.xlsx-Supplementary_Table_9-Supplementary_Table_9_Differential_gene_expression_of_BBB-associated_genes_TMA_treatment; 40168_2021_1181_MOESM3_ESM.xlsx-Supplementary_Table_10-Supplementary_Table_10_Differential_gene_expression_of_BBB-associated_genes_TMAO_treatment
Caption: been deposited in ArrayExpress under accession number E-MTAB-6662. Normalised data are available (Supplementary Table **1**)  Additional file 2: Supplementary Table 1-12
Genes (203): ABCA2, ABCB1, ABCC1, ABCC2, ABCC4, ABCC5, ABCG2, ACTB, ADGRA2, AFDN, AGER, AGRN, AGT, ANXA1, APLP2, APOE, APP, AQP4, AVP, AVPR1A, BTG2, C3, CA1, CCR2, CCR5, CD276, CDH2, CDH5, CLCN2, CLDN1, CLDN10, CLDN11, CLDN12, CLDN15, CLDN17, CLDN20, CLDN22, CLDN23, CLDN3, CLDN4, CLDN5, CLDN6, CLDN7, CLDN8, CLDN9, CLEC5A, CLN3, COL4A1, CPE, CRH, CTNNB1, CXCL2, CXCR3, CYBB, DAG1, DMD, DTNA, EPAS1, EPHA2, EPO, ESAM, EZH1, F11R, FGF19, FLT1, FN1, GAB2, GFAP, GJA1, GJB6, GRN, HAPLN2, HDC, HMGB1, HNRNPDL, HRH3, HSPG2, IGFBP3, IKBKB, IL1B, IL1RN, INSR, ITGA1, ITGA3, ITGA4, ITGA5, ITGA6, ITGAV, ITGB1, ITGB2, ITGB3, ITGB4, ITGB5, ITGB8, ITM2A, JAM2, JAM3, KDR, KNG1, LAMA1, LAMA2, LAMA3, LAMA4, LAMB2, LDLR, LEPR, LRP2, MAP3K7, MARVELD2, MBP, MFSD2A, MMP2, MMP9, MOG, MPZL1, MYLK, NOS1, NOS3, NOX4, NR3C1, OCLN, PDGFB, PDGFRB, PECAM1, PLAT, PLG, PLP1, PODXL, PROC, PROCR, PROS1, PTAFR, PTGDS, PTGER3, PTGS2, PTN, PTPRB, RAMP2, RGS5, S100A12, S100B, SELP, SEMA7A, SERPINE1, SERPINE2, SERPINI1, SLC16A1, SLC16A2, SLC16A7, SLC1A1, SLC1A2, SLC1A3, SLC1A4, SLC1A5, SLC22A1, SLC22A2, SLC22A3, SLC22A5, SLC22A8, SLC27A1, SLC27A4, SLC28A2, SLC29A1, SLC29A4, SLC2A1, SLC2A13, SLC38A1, SLC38A2, SLC38A3, SLC38A5, SLC44A1, SLC5A1, SLC5A3, SLC5A6, SLC6A6, SLC6A9, SLC7A1, SLC7A3, SLC7A5, SLC7A6, SLCO1B1, SLCO1C1, SLCO2B1, SMARCA2, SOD1, SRGN, TFRC, TJP1, TJP2, TJP3, TLR2, TMEFF2, TNF, TNFAIP6, TNFRSF12A, TNFRSF1A, TNFRSF1B, TNFRSF21, TNFSF10, UTRN, VEGFA, VIM, VWF
